Gene lists read by software from the paper's tables and supplementary files (Rummagene). Names were converted to human gene symbols, whatever the organism studied; row order is not kept.

Genes (37): ACACB ADCK1 ALDH1B1 ATAD1 ATPAF2 CNOT6 CYB5R2 DARS2 DCAKD DHX29 DOHH DOP1B FAHD1 GIGYF1 HMGB3 HSP90AB1 ISCA2 MFN2 MRPL3 MRPL46 MRPS14 MRPS5 MTRF1L NAA25 NDUFAB1 OSGEPL1 PIF1 PLSCR1 PMPCB POLRMT PRUNE1 SLC25A19 SLC25A3 SLC25A39 SURF1 TTC39C UQCRC2
Column: cddis2013321x3.doc-0-Human_Ortholog
Caption: Click here for additional data file

Paper: PMC3789179
